Paper: PMC8213436
Source: Rummagene, which extracts columns of genes from supplementary tables. Genes are given as human symbols even where the study used another organism, and not in the table's order.

Column: Table10.XLSX-Sheet1-Node1; Table10.XLSX-Sheet1-Node2; Table10.XLSX-Sheet1-Node
Caption: Click here for additional data file
Genes (2211): AARS1 AASS ABAT ABCA1 ABCB1 ABCB11 ABCB4 ABCB7 ABCC1 ABCC11 ABCC2 ABCC3 ABCC4 ABCC6 ABCC8 ABCC9 ABCD4 ABCG1 ABCG2 ABCG5 ABCG8 ABHD5 ABL1 ABL2 ABO ACACB ACAD8 ACADM ACADS ACADSB ACAN ACAT1 ACAT2 ACD ACE ACER3 ACHE ACOT13 ACOX1 ACP1 ACP5 ACSL1 ACSL3 ACSL4 ACSS1 ACSS2 ACTA1 ACTB ACTG1 ACTN1 ACTN4 ACVR1 ACVR1B ACVRL1 ADA ADAM28 ADAMTS2 ADAMTS4 ADAMTS5 ADAMTSL2 ADCY1 ADCY10 ADCY2 ADCY5 ADH1A ADH1B ADH1C ADH4 ADH5 ADH7 ADK ADM ADORA1 ADORA2A ADORA2B ADORA3 ADRA1A ADRA2B ADRA2C ADRB2 ADSL ADSS1 AEBP1 AFF2 AFG3L2 AGA AGPAT2 AGRN AGXT AHCY AHR AIFM1 AIP AIRE AK1 AK2 AK8 AK9 AKR1A1 AKR1B1 AKR1B10 AKR1C1 AKR1C2 AKR1C3 AKR1C4 AKR1D1 AKT1 ALAS2 ALB ALCAM ALDH18A1 ALDH1A1 ALDH1A2 ALDH1A3 ALDH1B1 ALDH2 ALDH3A1 ALDH3A2 ALDH3B1 ALDH3B2 ALDH4A1 ALDH5A1 ALDH6A1 ALDH7A1 ALDH9A1 ALDOA ALG1 ALG12 ALG2 ALG8 ALK ALKBH2 ALKBH3 ALOX15 ALOX5 ALOX5AP ALPL ALS2 AMACR AMD1 AMELX AMHR2 AMMECR1 AMPD2 AMT AMY1A AMY2A AMY2B ANG ANKH ANO10 ANO5 ANTXR1 ANTXR2 ANXA1 ANXA11 ANXA2 ANXA3 ANXA5 AOX1 AP1S2 AP2S1 APAF1 APC APC2 APCS APOA1 APOB APOH APP APRT AQP1 AR ARAF ARF1 ARF4 ARF6 ARG1 ARG2 ARL1 ARL3 ARL5B ARL6 ARL6IP1 ARSB ARVCF ASAH1 ASL ASNS ASS1 ATIC ATL1 ATL3 ATM ATOX1 ATP13A2 ATP1A1 ATP1A2 ATP1A3 ATP2A1 ATP5F1A ATP5F1B ATP5F1C ATP5MG ATP5PO ATP6AP2 ATP6V0A2 ATP6V1A ATP6V1E1 ATP7A ATP7B ATRX ATXN1 ATXN10 ATXN2 AURKB AVP AVPR1A AZIN2 B3GALNT2 B3GALT6 B3GAT1 B3GAT3 B4GALNT1 B4GALT1 B4GALT2 B4GALT3 B4GALT4 B4GALT7 BACE1 BAG1 BAZ1B BBIP1 BBOX1 BBS1 BBS10 BBS12 BBS2 BBS4 BBS5 BBS7 BBS9 BCAT1 BCAT2 BCHE BCKDK BCL10 BCL2 BCL2L1 BCS1L BDH1 BDKRB1 BDKRB2 BDNF BECN1 BGLAP BIRC3 BIRC5 BLNK BLVRA BLVRB BMP1 BMP15 BMP2 BMPR1A BMPR2 BMS1 BPGM BRAF BRCA1 BRCA2 BRIP1 BSCL2 BST1 BST2 BTK BTNL2 BUB1 BUB1B BUB3 C1GALT1C1 C1QA C1QB C1QC C1R C1S C4A C8G CA1 CA2 CA7 CA8 CA9 CACNA1A CACNA1C CACNA1D CACNA1F CACNA1G CACNA1H CACNA1I CACNA1S CACNB1 CACNB2 CACNB3 CACNB4 CAD CALM1 CALR CAMLG CANT1 CAPN1 CAPN3 CARD9 CARS1 CARS2 CASK CASP1 CASP10 CASP3 CASR CAST CAV1 CAV3 CBR1 CCDC8 CCDC88A CCL2 CCL5 CCL8 CCN2 CCN4 CCND1 CCNF CCR1 CCR2 CCT3 CD160 CD163 CD19 CD200 CD247 CD28 CD3G CD4 CD40LG CD44 CD47 CD5 CD59 CD69 CD79A CD79B CD81 CD83 CD9 CD96 CDA CDAN1 CDC42 CDC73 CDCA7 CDH1 CDH23 CDIPT CDK15 CDK2 CDK6 CDKL5 CDKN1A CDKN1B CDKN2B CDKN2C CDO1 CEBPB CELA1 CEP164 CEP290 CEP57 CES1 CFC1 CFH CFI CFL1 CFP CFTR CHAT CHCHD10 CHD1 CHD7 CHEK2 CHIT1 CHMP2B CHN1 CHRM1 CHRM2 CHRM3 CHRM4 CHRM5 CHRNA1 CHRNA2 CHRNA3 CHRNA4 CHRNA7 CHRNB1 CHRNB2 CHRNB4 CHRND CHRNE CHRNG CHST14 CHST3 CHST5 CHST6 CHUK CISD2 CKM CLCN1 CLCN5 CLCN7 CLDN1 CLEC14A CLEC4E CLIC1 CLIP2 CLPS CMPK1 CNR1 CNR2 CNTN1 COA5 COA7 COG1 COG4 COG6 COG7 COL10A1 COL11A1 COL11A2 COL12A1 COL13A1 COL17A1 COL1A1 COL1A2 COL25A1 COL2A1 COL3A1 COL4A1 COL4A3 COL5A1 COL5A2 COL6A1 COL6A2 COL6A3 COL7A1 COL9A1 COL9A2 COL9A3 COLQ COMP COMT COQ2 COX10 COX14 COX15 COX20 COX4I1 COX4I2 COX5A COX5B COX6A2 COX6B1 COX6C COX7A1 COX7B COX7C COX8A COXFA4 COXFA4L2 CP CPA1 CPD CPN1 CPOX CPT1A CPT1C CR2 CRAT CREB1 CREBBP CRH CRHR2 CRIPT CRP CRPPA CRTAP CRYZ CS CSAD CSF2 CSF2RA CSF3 CSNK1G2 CSNK2A1 CSNK2B CSRP1 CTC1 CTH CTLA4 CTNNB1 CTNND2 CTPS1 CTRB1 CTRC CTSB CTSD CTSF CTSK CTSL CTSS CUL7 CXCL8 CXCR3 CXCR4 CYB5A CYB5R1 CYB5R3 CYBA CYBB CYC1 CYCS CYP17A1 CYP19A1 CYP1A1 CYP1A2 CYP1B1 CYP27A1 CYP27B1 CYP2A6 CYP2B6 CYP2C18 CYP2C19 CYP2C8 CYP2C9 CYP2D6 CYP2E1 CYP2J2 CYP2R1 CYP3A4 CYP3A5 CYP3A7 CYP4A11 CYP7B1 DAG1 DAO DAPK1 DARS2 DBH DBI DCC DCK DCLRE1C DCPS DCTN1 DCXR DDAH1 DDAH2 DDB2 DDOST DDX39B DDX5 DECR1 DGKA DGUOK DHCR7 DHFR DHFR2 DHH DHODH DHRS11 DHTKD1 DKC1 DKK1 DLAT DLD DLG4 DLL3 DLL4 DLX3 DMD DMGDH DMP1 DMPK DNAJB2 DNAJC13 DNAJC21 DNAJC6 DNM2 DNMT1 DNMT3B DOCK8 DOK7 DOLK DPH5 DPM1 DPP4 DPYD DPYS DPYSL2 DRD2 DSE DSP DTYMK DUSP6 DUT DUX4 DVL1 DVL3 DYM DYNC2LI1 EBP ECHS1 ECI2 EDNRA EDNRB EED EEF1A1 EEF2 EGF EGLN1 EGLN2 EGLN3 EHHADH EIF2AK3 EIF2S3 EIF3F EIF4E EIF4G1 ELANE ELN EMG1 ENG ENO1 ENPP1 ENTPD1 EP300 EPCAM EPHA2 EPHA4 EPHB2 EPM2A EPO EPOR EPRS1 ERAP1 ERBB3 ERBB4 ERCC1 ERCC2 ERCC3 ERCC4 ERCC5 ERCC6 ERGIC1 ERLIN1 ERLIN2 ESCO2 ESR1 ESR2 ESRRA ESRRB ESRRG ETFDH ETV6 EVC EVC2 EWSR1 EXOSC3 EXT1 EXT2 EXTL2 F10 F12 F13A1 F13B F2 F5 F7 F8 F9 FA2H FAAH FABP2 FABP6 FADS1 FADS2 FAH FAM111A FAM20C FANCA FANCB FANCC FANCD2 FANCE FANCF FANCG FANCI FANCL FANCM FARS2 FARSA FARSB FAS FASLG FASTKD2 FBL FBN1 FBN2 FBP1 FBXL4 FCGR1A FCGR2A FCGR2B FCGR3A FCGR3B FCGRT FDPS FDXR FECH FERMT1 FERMT3 FFAR1 FGF14 FGF17 FGF18 FGF23 FGF8 FGFR1 FGFR2 FGFR3 FHIT FHL1 FKBP10 FKBP14 FKBP1A FKRP FKTN FLI1 FLNA FLNB FLRT3 FLT1 FLT3 FLT4 FLVCR1 FLVCR2 FMO3 FMR1 FN1 FOS FOXE1 FOXG1 FOXI1 FOXP1 FOXP3 FOXRED1 FRG1 FSHB FSHR FTCD FTL FTO FUCA1 FURIN FUS FUT8 FZD2 G6PC3 G6PD GAA GABBR2 GABRA1 GABRA2 GABRA3 GABRA4 GABRA5 GABRA6 GABRB1 GABRB2 GABRB3 GABRD GABRE GABRG1 GABRG2 GABRG3 GABRP GABRQ GABRR1 GALC GALE GALK1 GALNS GAMT GAN GANAB GANC GAPDH GAPDHS GATA1 GATA2 GATA6 GATM GBA1 GBA2 GBE1 GCDH GCK GCLC GCLM GCM2 GDF5 GDNF GET3 GFER GFI1 GFI1B GFPT1 GFUS GGCX GGT1 GH1 GHR GIGYF2 GJB2 GLA GLB1 GLE1 GLI1 GLI2 GLI3 GLIS3 GLMN GLO1 GLRA1 GLRA2 GLRA3 GLRB GLRX5 GLUD1 GLUD2 GLUL GM2A GMDS GMPR GNA11 GNAI1 GNAI2 GNAI3 GNAS GNAT1 GNE GNMT GNPAT GNPDA1 GNPTAB GNPTG GNRH1 GNRHR GORAB GOT1 GP1BA GP1BB GP6 GPAA1 GPBAR1 GPD1 GPER1 GPI GPR18 GPR55 GRIA2 GRIN1 GRIN2A GRIN2B GRIN2C GRIN2D GRIN3A GRK2 GRK3 GSK3A GSK3B GSPT1 GSR GSS GSTA1 GSTA2 GSTM1 GSTP1 GTF2I GTF2IRD1 GUCA1A GUK1 GUSB GYG1 H6PD HABP2 HADH HADHA HAMP HAO1 HASPIN HBA1 HBA2 HBB HBD HBG1 HBG2 HCCS HCK HCRT HDAC2 HDAC6 HDAC9 HECW2 HELLS HERC2 HES7 HESX1 HEXB HFE HGD HIBADH HIBCH HIF1A HIF1AN HINT1 HIRA HK1 HLA-B HLA-DPB1 HLA-DQB1 HLA-DRB1 HMBS HMGA2 HMGB1 HMGCL HMGCR HMGCS1 HMOX1 HMOX2 HNF1B HNF4A HNF4G HNMT HNRNPA1 HNRNPA2B1 HNRNPD HNRNPK HPGD HPRT1 HPS3 HPS4 HPS6 HR HRAS HRH1 HS3ST1 HS3ST3A1 HS6ST1 HSD11B1 HSD11B2 HSD17B1 HSD17B10 HSD17B11 HSD17B2 HSD17B3 HSD17B4 HSD17B7 HSD17B8 HSD3B1 HSD3B2 HSD3B7 HSP90AA1 HSP90B1 HSPA2 HSPA5 HSPA8 HSPB1 HSPB3 HSPE1 HSPG2 HTR1A HTR2A HTR2B HTR3A HTT HUWE1 IARS1 IARS2 ICAM1 ICOS IDH1 IDH2 IDH3A IDH3B IDH3G IDS IDUA IFITM5 IFNA2 IFNB1 IFNG IFNGR1 IFT140 IFT172 IFT27 IFT54 IGF1 IGF1R IGFBP3 IGLL1 IKBKB IKBKG IKZF1 IL10 IL12A IL12B IL12RB1 IL15RA IL17RD IL18 IL1A IL1B IL1R1 IL1R2 IL1RN IL2 IL21 IL23A IL23R IL2RA IL2RB IL2RG IL4 IL4I1 IL6 IL7R IMPDH1 IMPDH2 INHA INPP5K INS INSR INVS IQCB1 IRAK4 IRF5 IRF8 ISG20 ITCH ITGA1 ITGA2B ITGA4 ITGA5 ITGA7 ITGAL ITGAV ITGB2 ITGB3 ITGB4 ITGB7 ITK ITPKA ITPR1 IVD JAK1 JAK2 JUN KANSL3 KARS1 KAT2A KAT2B KAT5 KAT6B KCNA3 KCNA4 KCNJ1 KCNJ10 KCNJ11 KCNJ3 KCNMA1 KCNQ2 KCNQ3 KDM6A KDR KHSRP KIAA0319L KIF1A KIF22 KIF23 KIF2C KIF5A KIF7 KISS1 KISS1R KIT KITLG KLF1 KLHL40 KLHL41 KLRC1 KLRC4 KMT2A KMT2D KRAS KRT1 KRT12 KRT14 KRT16 KRT17 KRT2 KRT4 KRT6A KRT6B KRT81 KRT83 KRT86 KY KYAT1 KYNU L2HGDH LAG3 LAGE3 LALBA LAMA3 LAMB2 LAMB3 LAMC2 LARS1 LARS2 LBR LCK LCMT1 LCN2 LCT LDHA LDHAL6A LDHAL6B LDHB LDHC LDLR LDLRAP1 LEMD3 LFNG LGALS1 LGALS3 LGALS7 LHB LHX4 LIFR LIG4 LIMK1 LIPA LIPE LIPT1 LMAN1 LMF1 LMNA LMNB2 LMOD3 LMX1B LPIN2 LPL LRBA LRP4 LRP5 LRRK2 LSM6 LSS LTA LTB4R LTB4R2 LTBP4 LTF LY96 LYRM7 LYST LYZ LZTFL1 LZTR1 M6PR MAD2L2 MAFB MAGEL2 MALT1 MAN1B1 MAN2A1 MANBA MAOA MAOB MAP2K1 MAPK1 MAPK10 MAPK12 MAPK14 MAPK3 MAPK8IP1 MAPKAPK2 MAPT MAT1A MAT2A MATN3 MATR3 MB MBL2 MBTPS2 MC3R MCAM MCCC1 MCCC2 MCFD2 MCM6 MCM7 MCOLN1 MDH1 MDH2 ME1 ME2 ME3 MECOM MECP2 MED1 MEFV MEN1 MESP2 METAP1 METAP2 MFN2 MGAM MGAT1 MGAT2 MGMT MGP MIF MINPP1 MKKS MKRN3 MKS1 MLX MLXIPL MMAA MMAB MME MMP1 MMP11 MMP13 MMP14 MMP2 MMP3 MMP8 MMP9 MMUT MOGS MPDU1 MPI MPL MPO MPV17 MPZ MRPS22 MS4A1 MSMO1 MST1 MSTN MT-CO1 MT-CO2 MT-CO3 MT-CYB MT-ND1 MT-ND2 MT-ND3 MT-ND4 MT-ND4L MT-ND5 MT-ND6 MTAP MTFMT MTHFD1 MTHFD2 MTHFR MTM1 MTNR1A MTNR1B MTOR MTRR MTTP MUC1 MUSK MVK MYBPC1 MYC MYD88 MYH14 MYH6 MYH7 MYH9 MYL2 MYLK2 MYO5A MYOD1 MYOT NAE1 NAGA NAGK NAGLU NAGPA NALCN NARS2 NAT2 NBAS NBN NCAN NCF1 NCF2 NCF4 NCOA1 NCOA2 NDE1 NDN NDP NDST1 NDUFA1 NDUFA10 NDUFA11 NDUFA12 NDUFA13 NDUFA2 NDUFA3 NDUFA5 NDUFA6 NDUFA7 NDUFA8 NDUFA9 NDUFAB1 NDUFAF1 NDUFAF2 NDUFAF3 NDUFAF4 NDUFAF5 NDUFAF6 NDUFB1 NDUFB10 NDUFB11 NDUFB2 NDUFB3 NDUFB4 NDUFB5 NDUFB6 NDUFB7 NDUFB8 NDUFB9 NDUFC1 NDUFC2 NDUFS1 NDUFS2 NDUFS3 NDUFS4 NDUFS5 NDUFS6 NDUFS7 NDUFS8 NDUFV1 NDUFV2 NDUFV3 NEB NEFH NEK1 NELFA NEU1 NFIX NFKB1 NFKB2 NFKBIA NFS1 NHEJ1 NHERF1 NHLRC1 NHP2 NIPA1 NKX2-5 NKX2-6 NLRC4 NLRP1 NLRP12 NLRP3 NME1 NME2 NMNAT1 NMNAT3 NNT NOD2 NOG NOLC1 NOP10 NOP56 NOS1 NOS2 NOS3 NOTCH2 NOTCH3 NPAP1 NPC1 NPC2 NPEPPS NPHP1 NPHP3 NPHP4 NPM1 NPPB NPR2 NQO1 NQO2 NR0B1 NR1H2 NR1H3 NR1H4 NR1I2 NR1I3 NR2F1 NR3C1 NR3C2 NR5A1 NRAS NSD1 NSDHL NSUN2 NT5C2 NT5E NT5M NTNG1 NUBPL NUDT9 NUP107 NUP62 OAT OAZ1 OAZ2 OAZ3 OBSL1 OCRL OFD1 OGDH OGFOD1 OGFOD2 OPA1 OPRD1 OPRK1 OPRL1 OPRM1 OPTN ORAI1 ORC1 ORM1 ORM2 OSGEP OSTM1 OTC OTX2 P2RX1 P2RY12 P2RY2 P4HA1 P4HB PACS2 PADI2 PADI4 PAEP PAH PALB2 PANK2 PAPOLA PAPSS1 PARN PARP1 PAX6 PCCA PCCB PCK1 PCMT1 PCNT PCSK9 PDE11A PDE2A PDE3A PDE4A PDE4B PDE4C PDE4D PDE5A PDE7A PDE7B PDE8B PDGFRA PDGFRB PDHA1 PDHA2 PDHB PDPK1 PDX1 PDXK PECR PEPD PET100 PEX1 PEX10 PEX11B PEX12 PEX13 PEX14 PEX16 PEX19 PEX2 PEX26 PEX3 PEX5 PEX6 PEX7 PFKFB1 PFKFB4 PFKM PFN1 PGAM1 PGD PGF PGK1 PGR PGRMC1 PHEX PHF21A PHGDH PHKA1 PHYH PI4K2B PIGA PIGT PIGY PIK3CA PIK3CB PIK3CD PIK3CG PIK3R1 PIK3R2 PIM1 PIN1 PIP5K1C PKIA PKLR PKM PLA2G1B PLA2G2A PLA2G2D PLA2G2E PLA2G4A PLA2G6 PLAT PLAU PLAUR PLCB4 PLCG2 PLEC PLEKHM1 PLG PLIN1 PLK1 PLOD1 PLOD2 PLOD3 PLP1 PLXND1 PMM2 PMP2 PMP22 PMS2 PNKP PNLIP PNMT PNP PNPLA6 PNPO PNPT1 PODXL POLA1 POLB POLE POLE2 POLE3 POLE4 POLG POLK POLR1C POLR1D POMC POMGNT1 POMGNT2 POMK POMT1 POMT2 PON1 PON3 POR POU1F1 POU2AF1 PPARA PPARD PPARG PPARGC1A PPAT PPIA PPIF PPP1CC PPP2CA PPP2CB PPP3CA PPP3R1 PPP3R2 PPP5C PQBP1 PRDM1 PRDX1 PRDX5 PRF1 PRG4 PRKAA1 PRKAA2 PRKAB1 PRKAB2 PRKACA PRKACG PRKAG1 PRKAG2 PRKAG3 PRKAR1A PRKAR2B PRKCA PRKCB PRKCD PRKCQ PRKRA PRLR PRMT1 PRMT3 PRNP PROC PROK2 PROKR2 PROP1 PROS1 PROZ PRPH PRPS1 PRRT2 PRSS1 PRSS3 PRTN3 PRX PSAP PSAT1 PSMB8 PSMC3IP PSTPIP1 PTCH1 PTCH2 PTEN PTGDR2 PTGFR PTGIR PTGR2 PTGS1 PTGS2 PTH1R PTK2B PTPN1 PTPN11 PTPN2 PTPN22 PUS1 PVR PYCR1 PYCR2 PYGL PYGM QDPR RAB11A RAB18 RAB39B RAB5A RAB7A RAB8B RAB9A RAC1 RAC2 RAD51 RAD51C RAF1 RAG1 RAG2 RALA RAN RAP2A RAPSN RARG RARS1 RASA2 RB1 RBM28 RBM8A RBP3 RCVRN RDH5 RECQL4 REEP1 REN RENBP REV3L RFC2 RFK RFT1 RHEB RHO RHOA RIPPLY2 RIT1 RNASE1 RNASE2 RNASE3 RNASEH1 RND3 RNF168 RORA RPGR RPL10 RPL10L RPL11 RPL13A RPL14 RPL15 RPL18 RPL19 RPL23 RPL23A RPL26 RPL26L1 RPL27 RPL3 RPL35 RPL37 RPL4 RPL8 RPS10 RPS13 RPS17 RPS18 RPS19 RPS26 RPS27 RPS28 RPS5 RPS6 RPS6KA3 RPS8 RPS9 RPSA RRAS RRM1 RRM2 RRM2B RSL24D1 RSPRY1 RTEL1 RTN2 RUNX2 RUVBL2 RXRA RXRB RXRG RYR1 S100A12 S100B S100P S1PR1 SAMD9 SAMD9L SAMHD1 SAR1B SARS2 SBDS SC5D SCARB2 SCGB1A1 SCN10A SCN11A SCN1A SCN1B SCN2A SCN2B SCN3A SCN3B SCN4A SCN4B SCN5A SCN7A SCN8A SCN9A SCO1 SDCCAG8 SDHA SDHB SDHC SDHD SEC14L2 SEC23A SEC23B SEC24C SEC24D SEC61A1 SEMA3A SEMA3E SEMA5A SERPINA1 SERPINA6 SERPINC1 SERPIND1 SERPINF2 SERPING1 SERPINH1 SETD2 SETD7 SETX SF1 SF3B3 SF3B4 SFPQ SFRP4 SFTPB SFTPD SFXN4 SGCG SGPL1 SGPP1 SH2B3 SH2D1A SH3BP2 SH3PXD2B SHBG SHMT1 SHMT2 SHOC2 SI SIGLEC1 SIGMAR1 SIL1 SIRT3 SIRT5 SKI SKIC3 SLC10A1 SLC10A2 SLC11A2 SLC12A1 SLC12A3 SLC12A6 SLC15A1 SLC15A2 SLC16A1 SLC16A10 SLC16A2 SLC16A7 SLC17A5 SLC18A1 SLC18A2 SLC22A1 SLC22A11 SLC22A12 SLC22A6 SLC22A7 SLC22A8 SLC23A1 SLC25A19 SLC25A20 SLC25A38 SLC25A4 SLC26A2 SLC26A4 SLC29A3 SLC2A1 SLC2A2 SLC2A3 SLC33A1 SLC34A1 SLC34A3 SLC35A1 SLC35C1 SLC35D1 SLC39A14 SLC39A8 SLC40A1 SLC46A1 SLC4A1 SLC5A2 SLC6A2 SLC6A3 SLC6A4 SLC6A8 SLC7A1 SLC8A1 SLCO1A2 SLCO1B1 SLCO1B3 SLCO1C1 SLCO2A1 SLX4 SMAD3 SMAD4 SMARCA5 SMARCAL1 SMARCD2 SMC1A SMCHD1 SMO SMPD1 SNCA SNRPD2 SNRPN SNX10 SOAT1 SOAT2 SOD1 SOD2 SORD SOS1 SOS2 SOST SOX10 SOX3 SPAST SPG11 SPIB SPIDR SPINK1 SPINT2 SPR SPRTN SPRY4 SPTLC1 SQLE SQSTM1 SRC SRCAP SRD5A2 SREBF1 SRP14 SRP54 SRP72 SRPK2 SRSF4 SSR4 STAC3 STAT1 STAT3 STAT4 STEAP3 STIM1 STING1 STK11 STS STUB1 STX11 STXBP1 SUCLA2 SUCLG1 SUFU SULT1A1 SULT1A3 SULT1E1 SULT2A1 SULT2B1 SURF1 SYCP3 SYK SYN1 SYNJ1 SYT2 TAC3 TACO1 TACR3 TAF1 TAF15 TAGLN TAGLN2 TALDO1 TARDBP TAS1R2 TAT TBC1D23 TBCD TBCE TBK1 TBL2 TBX1 TBX21 TBX3 TBXAS1 TCF3 TCF4 TCIRG1 TCOF1 TDO2 TEK TELO2 TERT TET2 TF TFAM TFF2 TFR2 TFRC TGFB1 TGFB3 TGFBR1 TGM2 TH THRA THRB TIMM8A TIMMDC1 TINF2 TK1 TK2 TLR2 TLR4 TLR7 TLR9 TMC6 TMC8 TMEM126B TMEM38B TMEM67 TMLHE TMPRSS6 TNF TNFAIP3 TNFRSF11A TNFRSF11B TNFRSF13B TNFRSF13C TNFRSF1A TNFRSF1B TNFRSF4 TNFRSF9 TNFSF11 TNFSF12 TNFSF13B TNK2 TNPO3 TNXB TOP1 TOP1MT TOP2A TOP2B TOR1A TOR1AIP1 TP53 TP53RK TPI1 TPM1 TPM2 TPM3 TPMT TPO TPR TPRKB TRAPPC11 TRAPPC2 TRAPPC3 TRDMT1 TREM2 TRIM13 TRIM32 TRIP11 TRIP13 TRMU TRNT1 TRPA1 TRPM7 TRPM8 TRPS1 TRPV2 TRPV3 TRPV4 TSC1 TSC2 TSHB TSHR TTC19 TTC8 TTN TTR TUBA1A TUBA4A TUBB TUBB1 TUBB2B TUBB4A TUBB6 TUBD1 TUBE1 TUBG1 TUFM TXNL4A TXNRD1 TYMP TYMS TYR TYROBP UAP1 UBA1 UBAC2 UBE2T UBQLN2 UBR1 UCHL1 UCK2 UCKL1 UGCG UGDH UGT1A1 UGT1A10 UGT1A3 UGT1A6 UGT1A9 UGT2B15 UGT2B4 UGT2B7 UGT3A1 UMPS UNC13A UNC13D UNC80 UPP1 UQCR10 UQCRB UQCRC1 UQCRC2 UQCRFS1 UQCRH UQCRQ UROS USB1 USP8 VAPA VAPB VCP VDAC1 VDR VEGFA VHL VIM VIPR1 VKORC1 VKORC1L1 VLDLR VMA21 VMA22 VPS11 VPS13A VPS33A VPS35 VPS45 WARS1 WARS2 WAS WDR11 WDR19 WDR73 WDR81 WFS1 WIPF1 WNK1 WNT1 WNT3A WNT5A WRAP53 WRN WT1 XDH XIAP XPA XPC XRCC2 XRCC4 XYLT1 XYLT2 YARS1 YARS2 YWHAE ZAP70 ZBTB24 ZC4H2 ZFYVE27 ZMPSTE24 ZNHIT3 ZYX

Column: Table10.XLSX-Sheet1-Node_1; Table10.XLSX-Sheet1-Node1_1; Table10.XLSX-Sheet1-Node2_1; Table10.XLSX-Sheet1-Node_2
Caption: Click here for additional data file
Genes (566): ABL1 ACADM ACOX1 ACSS2 ACTA1 ACTB ACTG1 ACTN1 ACTN4 ADCY1 ADCY2 ADCY5 ADK ADORA1 ADORA3 ADRA1A ADRA2B ADRA2C ADRB2 ADSL AGA AGRN AKT1 ALB ALDH18A1 ALDH3B1 ALDH7A1 ALDOA ANXA1 ANXA2 AOX1 AP2S1 APOA1 APOB APP APRT AR ARF6 ARG1 ATM ATP5F1A ATP5F1B ATP5F1C ATP5MG ATP5PO AURKB AVP AVPR1A BBS10 BCL2 BCL2L1 BDKRB1 BDKRB2 BDNF BECN1 BIRC5 BMP2 BRCA1 BRCA2 BTK BUB1 BUB1B C4A CALM1 CANT1 CASP1 CASP3 CASR CAV1 CCL2 CCL5 CCND1 CCR1 CCR2 CCT3 CD19 CD28 CD3G CD4 CD40LG CD44 CD59 CDA CDC42 CDH1 CDK2 CDKN1B CEBPB CEP290 CFTR CHRM1 CHRM2 CHRM3 CHRM4 CHRM5 CHRNB4 CHUK CNR1 CNR2 COL10A1 COL11A2 COL17A1 COL1A1 COL1A2 COL2A1 COL3A1 COL4A1 COL4A3 COL5A1 COL5A2 COL6A1 COL6A2 COL6A3 COL7A1 COL9A2 COL9A3 COMT COX15 COX4I1 COX5A COX5B COX6A2 COX6B1 COX6C COX7B COX7C COXFA4 CP CREB1 CREBBP CRP CS CSF2 CSF3 CTLA4 CTNNB1 CTSD CXCL8 CXCR3 CXCR4 CYB5R3 CYBA CYBB CYC1 CYCS CYP1A1 CYP1A2 CYP2A6 CYP2B6 CYP2C9 CYP2E1 CYP3A4 CYP3A5 CYP4A11 DCK DDOST DECR1 DLD DNAJC6 DNM2 DRD2 EDNRA EDNRB EEF1A1 EEF2 EGF EHHADH EIF2S3 EIF3F EIF4E EIF4G1 ELANE ENPP1 ENTPD1 EP300 EPO EPRS1 ERCC1 ERCC4 ESR1 F2 F5 F8 FANCI FBL FBN1 FFAR1 FGF23 FGFR1 FKBP1A FLNA FN1 FOS FOXP3 FOXRED1 FTL FUS G6PD GAA GABBR2 GAPDH GLA GLB1 GLUD1 GLUD2 GNA11 GNAI1 GNAI2 GNAI3 GNAS GNRH1 GNRHR GOT1 GPER1 GPI GPR18 GPR55 GRK2 GSK3B GSPT1 GUSB H6PD HCK HCRT HDAC2 HEXB HIF1A HK1 HLA-DPB1 HLA-DQB1 HLA-DRB1 HMGB1 HMOX1 HRAS HRH1 HSD17B4 HSP90AA1 HSP90B1 HSPA8 HSPG2 HTR1A HTR2A HTR2B ICAM1 IDH1 IDH2 IFNG IGF1 IGF1R IGFBP3 IKBKB IKBKG IL10 IL18 IL1A IL1B IL2 IL2RA IL2RB IL2RG IL4 IL6 IL7R IMPDH1 INS ITGA1 ITGA2B ITGA4 ITGA5 ITGAV ITGB2 ITGB3 ITGB4 ITPR1 JAK1 JAK2 JUN KAT2B KAT5 KDR KIF2C KISS1 KISS1R KIT KITLG KRAS LAMA3 LAMB2 LAMC2 LCK LDHA LDLR LPL LTB4R LTB4R2 LYZ MAP2K1 MAPK1 MAPK10 MAPK12 MAPK14 MAPK3 MATN3 MCM7 MDH1 MDH2 ME1 MED1 MEN1 MKS1 MMP2 MMP3 MMP9 MPO MT-CO1 MT-CO2 MT-CO3 MT-CYB MT-ND1 MT-ND2 MT-ND3 MT-ND4 MT-ND4L MT-ND5 MT-ND6 MTNR1A MTNR1B MTOR MYC MYD88 NBN NCOA1 NCOA2 NDE1 NDUFA1 NDUFA10 NDUFA11 NDUFA12 NDUFA13 NDUFA2 NDUFA3 NDUFA5 NDUFA6 NDUFA7 NDUFA8 NDUFA9 NDUFAB1 NDUFAF1 NDUFAF2 NDUFAF3 NDUFAF4 NDUFAF5 NDUFAF6 NDUFB1 NDUFB10 NDUFB11 NDUFB2 NDUFB3 NDUFB4 NDUFB5 NDUFB6 NDUFB7 NDUFB8 NDUFB9 NDUFC1 NDUFC2 NDUFS1 NDUFS2 NDUFS3 NDUFS4 NDUFS5 NDUFS6 NDUFS7 NDUFS8 NDUFV1 NDUFV2 NDUFV3 NFKB1 NFKBIA NHP2 NOP56 NOS1 NOS2 NOS3 NR3C1 NRAS NT5E OCRL OGDH OPRD1 OPRK1 OPRL1 OPRM1 ORM1 ORM2 P2RY12 P2RY2 P4HB PALB2 PARP1 PCK1 PCSK9 PDGFRA PDGFRB PDHA1 PDHB PDPK1 PGR PIK3CA PIK3CB PIK3CD PIK3R1 PIK3R2 PKLR PKM PLAU PLAUR PLCB4 PLCG2 PLEC PLG PLK1 POLE POLE2 POLE3 POLE4 POLR1C POMC PPARA PPARG PPARGC1A PPP1CC PPP2CA PPP2CB PRKACA PRKACG PRKAR1A PRKAR2B PRKCA PRKCB PRKCD PROC PROK2 PROKR2 PSAP PSMB8 PTEN PTGDR2 PTGFR PTGS2 PTK2B PTPN11 RAB11A RAB5A RAC1 RAC2 RAD51 RAD51C RAF1 RB1 RBM8A RFC2 RHOA RPL10 RPL10L RPL11 RPL13A RPL14 RPL15 RPL18 RPL19 RPL23 RPL23A RPL26 RPL26L1 RPL27 RPL3 RPL35 RPL37 RPL4 RPL8 RPS10 RPS13 RPS17 RPS18 RPS19 RPS26 RPS27 RPS28 RPS5 RPS6 RPS8 RPS9 RPSA RRM1 RRM2 RSL24D1 RUNX2 RXRA S1PR1 SDHA SDHB SDHC SDHD SEC61A1 SERPINA1 SERPINC1 SERPIND1 SMAD3 SMAD4 SNRPD2 SOD1 SOD2 SOS1 SRC SREBF1 SRP14 SRP54 SRP72 SSR4 STAT1 STAT3 STAT4 SUCLA2 SUCLG1 SYK TAC3 TACR3 TALDO1 TAS1R2 TERT TF TFRC TGFB1 TGFB3 TIMMDC1 TLR2 TLR4 TMEM126B TNF TNFRSF1B TNFSF11 TOP2A TP53 TPI1 TTR TUBA1A TUBA4A TUBB TUFM TYMS UGT1A1 UGT1A6 UQCR10 UQCRB UQCRC1 UQCRC2 UQCRFS1 UQCRH UQCRQ VCP VEGFA WNT5A WRN YWHAE ZAP70

Column: Table10.XLSX-Sheet1-Node_3
Caption: Click here for additional data file
Genes (135): ACTB ADCY1 ADCY2 ADCY5 ADORA1 ADORA3 AKT1 ALB ANXA1 APOA1 APOB APP AR ATP5F1A ATP5F1B AVP BDKRB1 BDKRB2 BDNF CASP3 CASR CAV1 CCL5 CCND1 CD3G CD44 CDC42 CDH1 CHRM1 CHRM2 COX4I1 COX5A CREB1 CREBBP CTNNB1 CXCL8 CXCR4 CYCS DDOST DECR1 EEF1A1 EEF2 EGF EIF4E EP300 ESR1 F2 FGF23 FN1 FOS GAPDH GNA11 GNAI1 GNAI2 GNAI3 HRAS HSP90AA1 HSPA8 ICAM1 IGF1 IL10 IL1B IL2 IL4 IL6 IL7R INS ITGA1 ITGAV ITGB2 ITGB3 JAK2 JUN KDR KRAS LCK MAPK1 MAPK14 MAPK3 MDH2 MMP2 MMP9 MT-CO2 MTOR MYC NDUFA13 NFKB1 NFKBIA NOS3 NR3C1 NRAS OPRM1 ORM2 P4HB PDGFRB PIK3CA PIK3R1 PIK3R2 PKM PLCB4 PLG POMC PPARG PPP2CA PRKACA PRKACG PRKCA PRKCD PSAP PTEN PTGS2 PTPN11 RAC1 RHOA RPL11 RPL13A RPL26 RPS18 RPS27 RPS6 RPSA S1PR1 SDHA SERPINA1 SMAD3 SOS1 SRC STAT1 STAT3 TF TGFB1 TLR4 TNF TP53 VEGFA

Column: Table10.XLSX-Sheet1-Major_target
Caption: Click here for additional data file
Genes (81): ACTB ADCY1 ADCY2 ADCY5 ADORA1 ADORA3 AKT1 ALB ANXA1 APP AR ATP5F1A ATP5F1B CASP3 CDC42 CHRM1 CHRM2 COX4I1 COX5A CREB1 CXCL8 CYCS DECR1 EEF1A1 EEF2 EGF EIF4E ESR1 F2 GAPDH GNAI1 HRAS HSP90AA1 HSPA8 IGF1 IL1B IL2 IL6 INS ITGB2 ITGB3 JAK2 JUN LCK MAPK1 MAPK3 MDH2 MMP9 MT-CO2 MTOR NDUFA13 NFKB1 NFKBIA NOS3 NR3C1 OPRM1 ORM2 P4HB PIK3CA PIK3R1 PKM POMC PPARG PPP2CA PRKACA PRKCA PRKCD PTGS2 RAC1 RHOA RPL11 RPL13A RPS18 RPS6 SDHA SERPINA1 SRC TLR4 TNF TP53 VEGFA

Column: Table10.XLSX-Sheet1-Node1_2
Caption: Click here for additional data file
Genes (159): ACTB ADCY1 ADCY2 ADCY5 ADORA1 ADORA3 AKT1 ALB AMPD1 ANXA1 APLNR APOA1 APOB APP AR ATP5F1A AVP BDKRB1 BDKRB2 BDNF CASP3 CASR CAV1 CCL5 CCND1 CD3G CD44 CDC42 CDH1 CHRM1 CHRM2 CITED4 COX4I1 COX5A CREB1 CREBBP CTNNB1 CXCL8 CXCR4 CYCS DDOST DNAJC6 DNAL1 EEF1A1 EEF2 EGF EIF4E ENPP3 EP300 ESR1 F2 FGF23 FN1 FOS GALR3 GAPDH GCAT GNAI1 GNAI2 GNAI3 H2BC3 HCK HRAS HSP90AA1 HSPA8 ICAM1 IGF1 IL10 IL1B IL2 IL4 IL6 IL7R INS INSL5 ITGA1 ITGAL ITGAV ITGB2 ITGB3 JAK2 JUN KDR KRAS LCK LIPC LTA MAPK14 MAPK3 MC5R MDH2 MMP9 MT-CO2 MTOR MYC NDUFA13 NFKB1 NFKBIA NOS3 NOX1 NPY4R NR3C1 NRAS OPRM1 ORM2 P2RY13 P4HB PDGFRB PIK3CA PIK3R1 PIK3R2 PKM PLCB4 PLG POMC PPARG PPP2CA PRKACA PRKACG PRKCA PRKCD PRKCH PRRT2 PSAP PTCH2 PTEN PTGS2 PTPN11 QPRT RAB27A RAB2B RAB37 RAC1 RGSL1 RHOA RPL11 RPL13A RPL26 RPS18 RPS27 RPS6 RPSA S1PR1 SDHA SERPINA1 SMAD3 SOS1 SRC STAT1 STAT3 TF TGFB1 THY1 TLR4 TNF TP53 UGT1A9 VEGFA YY2

Column: Table10.XLSX-Sheet1-Node2_2; Table10.XLSX-Sheet1-Node2_3
Caption: Click here for additional data file
Genes (156): ACTB ADCY1 ADCY2 ADCY5 ADORA1 ADORA3 AKT1 ALB ANXA1 APOA1 APOB APP AR ATP5F1B ATP6V0A4 AVP BDKRB1 BDKRB2 BDNF BMP2 CASP3 CASR CAV1 CCL5 CCND1 CD3G CD44 CDC42 CDH1 CHRM1 CHRM2 COX5A CREB1 CREBBP CTNNB1 CXCL8 CXCR4 CYCS DDOST DECR1 DHH DNAJC6 EEF1A1 EEF2 EGF EIF4E ENPP3 EP300 ESR1 F2 FAM13A FGF23 FN1 FOS GALR3 GAPDH GNA11 GNAI1 GNAI2 GNAI3 H1-3 HRAS HSP90AA1 ICAM1 IGF1 IL10 IL1B IL1RN IL2 IL4 IL6 IL7R INS INSL5 ITGA1 ITGAL ITGAV ITGB2 ITGB3 ITPKA JAK2 JUN KDR KRAS LCK LCP2 LTA MAPK1 MAPK14 MAPK3 MC5R MDH2 MMP2 MMP9 MT-CO2 MTOR MYC MYL9 NFKB1 NFKBIA NOS3 NPY4R NR3C1 NRAS OPRM1 ORM2 P2RY13 P4HB PDE11A PDGFRB PIK3CA PIK3R1 PIK3R2 PILRA PKM PLCB4 PLG POMC PPARG PPP2CA PRKACA PRKACG PRKCA PRKCD PRKCH PSAP PTEN PTGS2 PTPN11 QPRT RAB27A RAB37 RAC1 RHOA RPL11 RPL13A RPS18 RPS27 RPS6 RPSA S1PR1 SDHA SERPINA1 SMAD3 SOS1 SRC STAT1 STAT3 TF TGFB1 THY1 TLR4 TNF TP53 UGT1A10 VEGFA

Column: Table10.XLSX-Sheet1-Node1_3
Caption: Click here for additional data file
Genes (162): ACTB ADCY1 ADCY2 ADCY5 ADORA1 ADORA3 AKT1 ALB AMPD1 ANXA1 APLNR APOA1 APOB APP AR ATP5F1A ATP5F1B AVP BDKRB1 BDKRB2 BDNF CASP3 CASR CAV1 CCL5 CCND1 CD3G CD44 CDC42 CDH1 CHRM1 CHRM2 CITED4 COX4I1 COX5A CREB1 CREBBP CTNNB1 CXCL8 CXCR4 CYCS DDOST DECR1 DNAJC6 DNAL1 EEF1A1 EEF2 EGF EIF4E ENPP3 EP300 ESR1 F2 FGF23 FN1 FOS GALR3 GAPDH GCAT GNAI1 GNAI2 GNAI3 H2BC3 HCK HRAS HSP90AA1 HSPA8 ICAM1 IGF1 IL10 IL1B IL2 IL4 IL6 IL7R INS INSL5 ITGA1 ITGAL ITGAV ITGB2 ITGB3 JAK2 JUN KDR KRAS LCK LIPC LTA MAPK1 MAPK14 MAPK3 MC5R MDH2 MMP9 MT-CO2 MTOR MYC NDUFA13 NFKB1 NFKBIA NOS3 NOX1 NPY4R NR3C1 NRAS OPRM1 ORM2 P2RY13 P4HB PDGFRB PIK3CA PIK3R1 PIK3R2 PKM PLCB4 PLG POMC PPARG PPP2CA PRKACA PRKACG PRKCA PRKCD PRKCH PRRT2 PSAP PTCH2 PTEN PTGS2 PTPN11 QPRT RAB27A RAB2B RAB37 RAC1 RGSL1 RHOA RPL11 RPL13A RPL26 RPS18 RPS27 RPS6 RPSA S1PR1 SDHA SERPINA1 SMAD3 SOS1 SRC STAT1 STAT3 TF TGFB1 THY1 TLR4 TNF TP53 UGT1A9 VEGFA YY2

Column: Table8.XLSX-Sheet1-TargetGeneSymbol; Table8.XLSX-Sheet1-PutativeTargetGeneSymbol
Caption: Click here for additional data file
Genes (1053): AASS ABAT ABCA1 ABCB1 ABCB11 ABCC1 ABCC2 ABCC4 ABCC5 ABCC6 ABCC8 ABCC9 ABCG1 ABL1 ABL2 ABO ACACB ACAD8 ACADM ACADS ACADSB ACAT2 ACE ACHE ACOT13 ACOX1 ACP1 ACSL1 ACSL3 ACSL4 ACSS1 ACSS2 ACTA1 ACTB ACTG1 ACVR1 ACVR1B ACVRL1 ADA ADAM28 ADCY1 ADCY2 ADCY5 ADGRD1 ADH1A ADH1B ADH1C ADH4 ADH5 ADH7 ADK ADORA1 ADORA2A ADORA2B ADORA3 ADRA1A ADRB2 ADSS1 AFG3L2 AHCY AHR AIFM1 AK1 AK2 AK8 AKR1A1 AKR1B1 AKR1B10 AKR1C1 AKR1C2 AKR1C3 AKR1C4 AKR1D1 AKT1 ALB ALDH1A1 ALDH1A2 ALDH1A3 ALDH1B1 ALDH2 ALDH3A1 ALDH3A2 ALDH3B1 ALDH3B2 ALDH4A1 ALDH5A1 ALDH6A1 ALDH7A1 ALDH9A1 ALDOA ALK ALKBH2 ALKBH3 ALOX15 ALOX5 AMD1 AMHR2 AMT AMY1A AMY2A AMY2B ANG ANXA1 ANXA2 ANXA3 ANXA4 ANXA5 APAF1 APCS APP APRT AQP1 AR ARAF ARF1 ARF4 ARF6 ARG1 ARG2 ARL1 ARL3 ARL5A ARL5B AS3MT ASL ASNS ASS1 ATIC ATOX1 ATP1A1 ATP1A2 ATP1A3 ATP2A1 ATP5F1A ATP5F1B ATP5F1C ATP5MG ATP5PO ATP6V1A AURKB AZIN2 B3GAT1 B3GAT3 B4GALT1 BACE1 BAG1 BBOX1 BCAT1 BCAT2 BCHE BCKDK BCL2 BCL2L1 BDH1 BECN1 BGLAP BIRC5 BLVRA BLVRB BST1 C8G CA1 CA12 CA14 CA2 CA3 CA4 CA5A CA5B CA6 CA7 CA9 CACNA1C CACNA1D CACNA1F CACNA1G CACNA1H CACNA1I CACNA1S CACNB1 CACNB2 CACNB3 CACNB4 CALM1 CANT1 CARS1 CARS2 CASP3 CAST CBR1 CBS CCL8 CCT3 CDA CDC42 CDIPT CDK15 CDK2 CDK6 CDO1 CEBPB CES1 CFL1 CFTR CHD1 CHIT1 CHRM1 CHRM2 CHRM3 CHRM4 CHRM5 CHRNA2 CHRNA3 CHRNA4 CHRNA7 CHRNB2 CHRNB4 CKM CLEC14A CLEC4E CLIC1 CLPS CMAS CMPK1 CMTR1 CNR1 CNR2 COMT COMTD1 COX4I1 COX5A COX5B COX6A2 COX6B1 COX6C COX7A1 COX7B COX7C COX8A COXFA4 COXFA4L2 CPA1 CPD CRAT CREB1 CRH CRYZ CS CSAD CSNK1G2 CSNK2A1 CSNK2B CSRP1 CTH CTPS1 CTRB1 CTSB CXCL8 CYB5R1 CYB5R3 CYBA CYBB CYC1 CYCS CYP17A1 CYP19A1 CYP1A2 CYP1B1 CYP27B1 CYP2A6 CYP2B6 CYP2C8 CYP2C9 CYP2D6 CYP2E1 CYP3A4 CYP3A43 CYP3A5 CYP3A7 CYP4A11 CYRIB DAO DAPK1 DBH DBI DCK DCPS DCXR DDAH1 DDAH2 DDX39B DDX5 DECR1 DGKA DHCR7 DHFR DHFR2 DHRS11 DHRS4L2 DLAT DLD DLG4 DNMT1 DPH5 DPP4 DPYD DPYSL2 DRD2 DSP DTYMK DUT ECI2 EDNRA EDNRB EEF1A1 EEF2 EGF EGLN1 EGLN2 EGLN3 EHHADH EIF2S3 EIF3F EIF4E ELOVL4 ENO1 ENPP1 EPHA2 EPHB2 EPRS1 ERO1B ESR1 ESR2 ESRRA ESRRB ESRRG ETFDH EXTL2 F2 FAAH FABP6 FADS1 FADS2 FARS2 FARSA FARSB FBP1 FDXR FECH FFAR1 FHIT FKBP1A FLNA FTCD FTL FTO FURIN G6PD GAA GABRA1 GABRA2 GABRA3 GABRA4 GABRA5 GABRA6 GABRB1 GABRB2 GABRB3 GABRD GABRE GABRG1 GABRG2 GABRG3 GABRP GABRQ GABRR1 GALE GALK1 GAMT GANAB GANC GAPDH GAPDHS GATM GBA1 GCDH GCK GCLC GCLM GET3 GFER GFUS GGCX GLA GLO1 GLRA1 GLRA2 GLRA3 GLRB GLT6D1 GLTP GLUD1 GLUD2 GLUL GM2A GMDS GMPR GNAI1 GNAS GNAT1 GNMT GNPDA1 GNRHR GOT1 GPBAR1 GPD1 GPER1 GPI GPR12 GPR18 GPR55 GRIA2 GRIN3A GRK2 GRK3 GSK3B GSPT1 GSR GSS GSTA1 GSTP1 GUCA1A GUK1 GYG1 H6PD HADH HADHA HAO1 HASPIN HBA1 HBB HCK HCN2 HCRT HDAC2 HDAC9 HIBADH HIBCH HIF1AN HINT1 HK1 HMGCR HMGCS1 HMOX1 HMOX2 HNF4A HNF4G HNMT HNRNPA2B1 HNRNPD HNRNPK HOXA10 HP1BP3 HPGD HPRT1 HRAS HRH1 HS3ST1 HS3ST3A1 HSD11B1 HSD11B2 HSD17B1 HSD17B10 HSD17B11 HSD17B2 HSD17B3 HSD17B4 HSD17B7 HSD17B8 HSD3B1 HSD3B2 HSP90AA1 HSP90B1 HSPA2 HSPA5 HSPA8 HSPB1 HTR1A HTR2A HTR3A IDH1 IDH3A IDH3B IDH3G IFNB1 IFNG IGF1 IGF1R IKBKB IKBKG IL12B IL1B IL2 IL4I1 IL6 IMPDH1 IMPDH2 INHA INS INSR IRGC ISG20 ITGA5 ITGAL ITGB2 ITGB3 ITPKA IVD JAK1 JAK2 JUN KANSL3 KARS1 KAT2A KAT2B KAT5 KCNA4 KCNJ3 KCNMA1 KDM5D KHSRP KIF1A KIF2C KRT12 KRT2 KRTAP5-2 KRTAP5-3 KYAT1 KYNU LALBA LARS1 LARS2 LCK LCMT1 LCMT2 LCN2 LCT LCTL LDHA LDHAL6A LDHAL6B LDHB LDHC LGALS1 LGALS2 LGALS3 LGALS7 LPL LSM6 LSS LTB4R LTB4R2 LTF LY96 LYZ M6PR MAN1B1 MAN2A1 MAOA MAOB MAP4 MAPK1 MAPK10 MAPK12 MAPK3 MAPK8IP1 MAT1A MAT2A MB MBL2 MDH1 MDH2 ME1 ME2 ME3 MED1 METAP1 METAP2 MGAM MGAT1 MGMT MIF MIP MME MMP9 MSMO1 MT-ATP6 MT-CO1 MT-CO2 MT-CO3 MT-CYB MT-ND1 MT-ND2 MT-ND3 MT-ND4 MT-ND4L MT-ND5 MT-ND6 MTAP MTHFD1 MTHFD2 MTNR1A MTNR1B MTOR MTTP MYH14 MYH9 NAE1 NCAN NCF1 NCF2 NCF4 NCOA1 NCOA2 NDST1 NDUFA1 NDUFA10 NDUFA11 NDUFA12 NDUFA13 NDUFA2 NDUFA3 NDUFA5 NDUFA6 NDUFA7 NDUFA8 NDUFA9 NDUFAB1 NDUFB1 NDUFB10 NDUFB2 NDUFB3 NDUFB4 NDUFB5 NDUFB6 NDUFB7 NDUFB8 NDUFB9 NDUFC1 NDUFC2 NDUFS1 NDUFS2 NDUFS3 NDUFS4 NDUFS5 NDUFS6 NDUFS7 NDUFS8 NDUFV1 NDUFV2 NDUFV3 NFKB1 NFKB2 NFKBIA NFS1 NME1 NME2 NMNAT1 NMNAT3 NNT NOLC1 NOS1 NOS2 NOS3 NPEPPS NPM1 NPPB NQO1 NQO2 NR0B1 NR1H2 NR1H3 NR1H4 NR1I2 NR1I3 NR2F1 NR3C1 NR3C2 NSDHL NT5C2 NT5M NUDT9 OAT OAZ1 OAZ2 OAZ3 OCA2 OGDH OGFOD1 OGFOD2 OPRD1 OPRK1 OPRL1 OPRM1 ORM1 ORM2 OTC P2RY12 P2RY2 P3H1 P3H2 P3H3 P4HA1 P4HB P4HTM PADI1 PADI2 PADI3 PADI4 PADI6 PAEP PAH PAM PAPOLA PAPSS1 PARP1 PBRM1 PCK1 PCMT1 PDE2A PDE4A PDE4B PDE4C PDE4D PDE5A PDE7A PDE7B PDHA1 PDHA2 PDHB PDXK PECR PFKFB1 PFKFB4 PFN1 PGAM1 PGD PGK1 PGR PGRMC1 PHGDH PHYH PI4K2B PIK3CA PIK3CD PIK3CG PIK3R1 PIM1 PIN1 PKIA PKM PLA2G1B PLA2G2A PLA2G2D PLA2G2E PLAU PLK1 PLOD1 PLOD2 PLOD3 PMP2 PMS2 PNLIP PNMT PNP POLA1 POLB POLE POLE2 POLE3 POLE4 POLK POMC POR PPARA PPARD PPARG PPAT PPIA PPP1CC PPP2CA PPP2CB PPP3CA PPP3R1 PPP5C PPT1 PRDX1 PRKAA1 PRKAA2 PRKAB1 PRKAB2 PRKACA PRKAG1 PRKAG2 PRKAG3 PRKAR1A PRKAR2B PRKCA PRKCB PRKCD PRLR PRMT1 PRMT3 PRSS1 PRSS3 PTGIR PTGR1 PTGS1 PTGS2 PTK2B PTPN1 PVR PYCR1 PYCR2 PYGL PYGM QDPR RAB11A RAB5A RAB7A RAB8B RAB9A RAC1 RAC2 RAD51 RALA RAN RAP2A RARG RBP3 RCVRN RDH5 RFK RHEB RHO RHOA RNASE1 RNASE2 RNASE3 RNASE4 RND3 RORA RPL10 RPL10L RPL11 RPL13A RPL14 RPL15 RPL18 RPL19 RPL23 RPL23A RPL26L1 RPL3 RPL35 RPL37 RPL4 RPL8 RPS13 RPS17 RPS18 RPS19 RPS28 RPS5 RPS6 RPS6KA3 RPS8 RPS9 RRM1 RRM2 RRM2B RSL24D1 RTCB RUVBL2 RXRA RXRB RXRG S100B S100P SAR1B SCN10A SCN11A SCN1A SCN1B SCN2A SCN2B SCN3A SCN3B SCN4A SCN4B SCN5A SCN7A SCN8A SCN9A SDHA SDHB SDHC SDHD SEC14L2 SEC14L3 SEC14L4 SERPINA1 SETD7 SF1 SF3B3 SFPQ SFTPD SHBG SHMT1 SHMT2 SI SIGLEC1 SIGLEC7 SIGMAR1 SIRT3 SIRT5 SLC18A1 SLC18A2 SLC19A3 SLC23A1 SLC25A15 SLC25A2 SLC25A4 SLC2A1 SLC5A2 SLC6A2 SLC6A3 SLC6A4 SLC7A1 SLC7A2 SLC7A3 SLC7A4 SLC7A8 SLC8A1 SLCO1B3 SMARCA5 SMO SNRPD2 SOAT1 SOAT2 SOD1 SORD SPR SQLE SRC SREBF1 SRP14 SRPK2 SRSF4 STK17B SULT1A1 SULT1B1 SULT1E1 SULT2A1 SULT2B1 SYK SYN1 TAGLN TAGLN2 TAS1R2 TAT TERT TFF2 TGFBR1 TGM2 TGM3 TH THRB TK1 TK2 TKT TLR2 TLR4 TLR7 TLR9 TMLHE TNF TNK2 TOP1 TOP1MT TOP2A TOP2B TP53 TPI1 TPM1 TPO TPR TRAPPC3 TRDMT1 TRIM13 TRPA1 TRPM7 TRPM8 TRPV1 TRPV2 TRPV3 TRPV4 TUBA1A TUBA4A TUBB TUBB1 TUBB4A TUBB6 TUBD1 TUBE1 TUBG1 TUFM TXNRD1 TYMS TYR UAP1 UBA1 UCK2 UCKL1 UGCG UGDH UGT1A9 UGT3A1 UMPS UPP1 UQCR10 UQCRB UQCRC1 UQCRC2 UQCRFS1 UQCRH UQCRQ VAPA VCP VDAC1 VDR VEGFA VIM VKORC1 VLDLR WARS1 WARS2 XDH YARS1 YARS2 YWHAE ZFY ZYX
